Source: Rummagene, which extracts columns of genes from supplementary tables. Genes are given as human symbols even where the study used another organism, and not in the table's order.

Genes (615): ABCA7, ABHD16A, ABI3, ACAP1, ACBD6, ACSF3, ACTR2, ACTR3, ADA, ADAM19, ADAM28, ADAM8, ADAR, ADCY7, ADGRG5, ADPRH, AIF1, AK2, AKNA, ALAS1, ALOX5, ALOX5AP, AMPD3, ANKDD1A, ANKRD37, ANO9, APBB1IP, APOBEC3D, APOBEC3F, APOBEC3G, APOL1, APOL3, AREL1, ARF6, ARHGAP30, ARHGAP45, ARHGAP9, ARHGEF7, ARID5A, ARPC3, ATF5, ATP13A1, ATP2A3, B2M, BACC1, BACH2, BATF, BATF3, BCL2, BCL2A1, BID, BIRC3, BLK, BMF, BST2, BTG1, BTK, BTN2A2, BTN3A2, C16orf54, C1QL1, C3orf62, C7orf25, CAB39, CAP1, CARD11, CARMIL2, CCDC142, CCDC17, CCDC32, CCR10, CD22, CD274, CD300A, CD300LF, CD302, CD37, CD38, CD3E, CD40, CD48, CD52, CD53, CD58, CD69, CD72, CD74, CD79A, CD82, CD83, CD84, CD86, CDAN1, CDC42SE2, CDH23, CDK10, CDPF1, CERKL, CGAS, CHAD, CHAMP1, CHST11, CIITA, CIMAP1B, CLASRP, CLEC2D, CNPY4, COTL1, COX18, COX20, CRTC2, CRYBG1, CSF2RB, CSK, CSKMT, CTRL, CTSH, CXCR4, CXorf38, CYBA, CYBB, CYBC1, CYREN, CYTH1, DALRD3, DBNL, DDX51, DENND1C, DGKA, DHFR2, DHX58, DOCK10, DOCK2, DOK1, DOK2, DOK3, DPEP2, DPP3, DTX4, DUSP2, DUSP22, DUSP28, DYNLT2, EBI3, EDEM1, EGLN2, EGR2, EHD1, EIF2AK3, ELL3, ELMO1, EMB, ENTPD1, ERAP2, ERFL, ERN1, ERO1B, EVI2A, FBXL22, FBXO6, FCER2, FCGR2B, FCHO1, FCHSD2, FCMR, FCRL5, FERMT3, FGD2, FGD3, FGR, FKBP11, FMNL1, FMNL3, FNBP1, GADD45B, GCSAM, GFI1, GIMAP2, GIPR, GLB1L2, GMFG, GMIP, GNLY, GOLGA8A, GOLGA8B, GPHRA, GPR132, GPR15, GPR183, GPSM3, GRB2, GSDME, GZMB, GZMM, H4C16, HCK, HCLS1, HELQ, HERPUD1, HEXD, HEXIM1, HIC1, HLA-A, HLA-B, HLA-C, HLA-DMA, HLA-DMB, HLA-DOA, HLA-DPA1, HLA-DPB1, HLA-DQA1, HLA-DQA2, HLA-DQB1, HLA-DQB2, HLA-DRA, HLA-DRB1, HLA-DRB5, HLA-F, HOMER2, HOXB4, HSH2D, HVCN1, ICAM1, ICAM3, ICOSLG, IER5, IFI16, IFI30, IFI35, IFI44, IFIH1, IFIT3, IFNAR2, IGLL5, IKZF2, IL10RA, IL10RB, IL12RB1, IL16, IL18BP, IL24, IL27RA, ING1, INPP5D, INTS6L, IRAG2, IRF3, IRF4, IRF5, IRF7, IRF8, IRF9, ISG20, ITGB2, JAK3, JCHAIN, JMJD7, JOSD1, KCNN4, KDM4B, KLHL6, KRABD2, KSR1, LACTB, LAPTM5, LAT2, LCK, LCP1, LGALS9, LHX4, LILRB1, LILRB2, LIMD2, LMNB1, LOC124902694, LPAR2, LPCAT2, LPXN, LRRK1, LSP1, LTA4H, LTO1, LY75, LY86, LYN, MADCAM1, MAN2B1, MAP3K14, MAP3K8, MAP4K1, MAP4K2, MBD2, MCOLN2, MCUB, MEPCE, MFNG, MICAL1, MICB, MIX23, MMP9, MNMIP1, MOB1A, MOB3A, MPEG1, MPP1, MR1, MREG, MRNIP, MS4A1, MSANTD2, MSC, MSL2, MSL3, MSN, MTCP1, MTG1, MX1, MX2, MYO1E, MYO9B, MZB1, N4BP3, NADK, NAGK, NBEAL2, NBN, NCF1, NCF2, NCF4, NCKAP1L, NDE1, NDST2, NECAP2, NEK6, NFATC1, NFKB1, NFKB2, NFKBIA, NFKBID, NFKBIE, NLRC5, NMI, NOD2, NRIP3, NRROS, NSMCE3, NUB1, NUDT17, NUP210, OAS1, OAS2, OAS3, ORAI3, OXER1, P2RX5, PABPC1L, PARP10, PARP15, PARP4, PARVB, PARVG, PDF, PFKFB4, PGGHG, PHF11, PHF19, PIF1, PIK3IP1, PIK3R5, PIM2, PJVK, PLCB2, PLCG2, PLD1, PLEK, PLEKHA2, PLEKHO1, PLEKHO2, PLK3, POFUT4, POLH, POU2AF1, POU2F2, PPM1M, PPP1R16B, PPP1R18, PPP1R3E, PPP1R9B, PRDM1, PREX1, PRF1, PRKCD, PRKD2, PRKX, PRMT2IP, PRORP, PRR7, PSD4, PSMB10, PSMB8, PSMB9, PTAFR, PTBP3, PTK2B, PTPN1, PTPN22, PTPN6, PTPRCAP, PVRIG, PYCARD, RAB26, RAB37, RAB43, RAB8A, RAC2, RAP1A, RAP2C, RAPGEF1, RASGRP2, RASGRP3, RBM4, RBP1, RCBTB2, RCE1, RCSD1, REC8, REG1B, RELB, RELT, REM2, RFX5, RGS1, RGS16, RGS19, RHBDF2, RHOF, RHOG, RHOH, RILPL2, RIN3, RINL, RNASE6, RNASEK, RNASET2, RNF10, RNF166, RPL41, RPS6KA1, RTP4, RUBCNL, RUNX3, SACK1E, SAMD10, SAMSN1, SAP30, SASH3, SCIMP, SEMA4A, SEMA7A, SEPTIN9, SERPINB9, SETMAR, SFI1, SFMBT2, SGSM3, SH3BP1, SH3BP2, SH3TC1, SHF, SHFL, SHKBP1, SIDT1, SIGLEC10, SIRAL2, SIT1, SKAP2, SLAMF1, SLAMF6, SLAMF7, SLC15A3, SLC15A4, SLC16A11, SLC17A9, SLC1A4, SLC25A19, SLC25A45, SLC2A6, SLFN13, SMAP2, SNAI3, SNX11, SNX20, SNX25, SNX29, SOWAHD, SPI1, SPIB, SPN, SRC, SRGN, SSBP4, ST3GAL2, ST6GAL1, STAP1, STAT1, STAT2, STAT5A, STAT6, STK10, STK11IP, SWSAP1, SYK, SYNGR2, TAF1C, TANK, TAP1, TAP2, TAPBP, TAPBPL, TASL, TBC1D10C, TBC1D22A, TCIRG1, TEC, TEP1, TFEB, TGFB1, TGIF2, THEMIS2, TIFA, TIGD7, TIPE2, TMC6, TMC8, TMEM102, TMEM243, TMEM255A, TMEM268, TMEM273, TMEM51, TMEM53, TMSB4X, TNF, TNFAIP3, TNFAIP8, TNFRSF13B, TNFRSF13C, TNFRSF14, TNFRSF1B, TNFSF4, TNFSF9, TNIP1, TOR3A, TOX, TRAF1, TRAF3, TRAF4, TRAFD1, TRERF1, TRIM14, TRIM21, TRIM22, TRIM25, TRIM26, TRIM69, TRPV2, TSPAN33, TTC32, TXNDC11, TYK2, TYMP, TYW5, U2AF1L4, UBE2J1, UBE2L6, UNC119, UNC13D, UQCC6, USP4, UVRAG, VAMP1, VASP, VAV2, VOPP1, VWA5A, WARS1, WAS, WASHC1, WDFY4, WDR59, WDR91, WFIKKN1, WIPF1, ZACN, ZBTB48, ZC3H12D, ZCCHC2, ZMAT1, ZMIZ2, ZNF274, ZNF318, ZNF425, ZNF446, ZNF544, ZNF550, ZNF552, ZNF580, ZNF671, ZNF7, ZNF710, ZNF749, ZNF764, ZNF785, ZNF789, ZNF888
Column: mmc4.xlsx-Colon_DOWN-Ensembl_Gene_ID

Genes (617): ABCA7, ABHD16A, ABI3, ACAP1, ACSF3, ACTR2, ACTR3, ADA, ADAM19, ADAM28, ADAM8, ADAR, ADCY7, ADGRG5, ADPRH, AIF1, AK2, AKNA, ALAS1, ALOX5, ALOX5AP, AMPD3, ANKDD1A, ANKRD37, ANO9, APBB1IP, APOBEC3D, APOBEC3F, APOBEC3G, APOL1, APOL3, AREL1, ARF6, ARHGAP30, ARHGAP45, ARHGAP9, ARHGEF7, ARID5A, ARPC3, ATF5, ATP13A1, ATP2A3, B2M, BACC1, BACH2, BATF, BATF3, BCL2, BCL2A1, BID, BIRC3, BLK, BMF, BMS1, BORCS8-MEF2B, BST2, BTG1, BTK, BTN2A2, BTN3A2, C16orf54, C1QL1, C3orf62, C7orf25, CAB39, CAP1, CARD11, CARMIL2, CCDC142, CCDC17, CCDC32, CCL3, CCL4, CCR10, CD22, CD274, CD300A, CD300LF, CD302, CD37, CD38, CD3E, CD40, CD48, CD52, CD53, CD58, CD69, CD72, CD74, CD79A, CD82, CD83, CD84, CD86, CDAN1, CDC42SE2, CDH23, CDK10, CDPF1, CERKL, CGAS, CHAD, CHAMP1, CHST11, CIITA, CIMAP1B, CLASRP, CLEC2D, CNPY4, COTL1, COX18, COX20, CRTC2, CSF2RB, CSK, CTRL, CTSH, CXCR4, CXorf38, CYBA, CYBB, CYBC1, CYREN, CYTH1, DALRD3, DBNL, DDX51, DENND1C, DGKA, DHFR2, DHX58, DOCK10, DOCK2, DOK1, DOK2, DOK3, DPEP2, DPP3, DTX4, DUSP2, DUSP22, DUSP28, DYNLT2, EBI3, EDEM1, EGLN2, EGR2, EHD1, EIF2AK3, ELL3, ELMO1, EMB, ENTPD1, ERAP2, ERN1, ERO1B, EVI2A, FBXL22, FBXO6, FCER2, FCGR2B, FCHO1, FCHSD2, FCMR, FCRL5, FERMT3, FGD2, FGD3, FGR, FKBP11, FMNL1, FMNL3, FNBP1, GADD45B, GCSAM, GFI1, GIMAP2, GIPR, GLB1L2, GMFG, GMIP, GNLY, GOLGA8A, GPHRB, GPR132, GPR15, GPR183, GPSM3, GRB2, GSDME, GZMB, GZMM, H2AC8, H4C9, HCK, HCLS1, HELQ, HERPUD1, HEXD, HEXIM1, HIC1, HLA-A, HLA-B, HLA-C, HLA-DMA, HLA-DMB, HLA-DOA, HLA-DPA1, HLA-DPB1, HLA-DQA1, HLA-DQA2, HLA-DQB1, HLA-DQB2, HLA-DRA, HLA-DRB1, HLA-DRB5, HLA-F, HOMER2, HOXB4, HSH2D, HVCN1, ICAM1, ICAM3, ICOSLG, IER5, IFI16, IFI30, IFI35, IFI44, IFIH1, IFIT3, IFNAR2, IGLL5, IKBKE, IKZF2, IL10RA, IL10RB, IL12RB1, IL16, IL18BP, IL24, IL27RA, ING1, INPP5D, INTS6L, IRAG2, IRF3, IRF4, IRF5, IRF7, IRF8, IRF9, ISG20, ITGB2, JAK3, JCHAIN, JMJD7, JOSD1, KCNN4, KDM4B, KLHL6, KRABD2, KSR1, LACTB, LAPTM5, LAT2, LCK, LCP1, LGALS9, LHX4, LILRB1, LILRB2, LIMD2, LMNB1, LPAR2, LPCAT2, LPXN, LRRK1, LSP1, LTA4H, LTO1, LY75, LY86, LYN, MADCAM1, MAN2B1, MAP3K8, MAP4K1, MAP4K2, MBD2, MCOLN2, MCUB, MEPCE, MFNG, MICAL1, MICB, MIX23, MLLT6, MMP9, MNMIP1, MOB1A, MOB3A, MPEG1, MPP1, MR1, MREG, MRNIP, MS4A1, MSANTD2, MSC, MSL2, MSL3, MSN, MTCP1, MTG1, MX1, MX2, MYO1E, MYO9B, MZB1, N4BP3, NADK, NAGK, NBEAL2, NBN, NCF1, NCF2, NCF4, NCKAP1L, NCOA4, NDE1, NDST2, NECAP2, NEK6, NFATC1, NFKB1, NFKB2, NFKBIA, NFKBID, NFKBIE, NLRC5, NMI, NOD2, NRIP3, NRROS, NSMCE3, NUB1, NUDT17, NUP210, OAS1, OAS2, OAS3, ORAI3, OXER1, P2RX5, PABPC1L, PARP10, PARP15, PARP4, PARVB, PARVG, PDF, PFKFB4, PGGHG, PHF11, PHF19, PIF1, PIK3IP1, PIK3R5, PIK3R6, PIM2, PJVK, PLCB2, PLCG2, PLD1, PLEK, PLEKHA2, PLEKHO1, PLEKHO2, PLK3, POFUT4, POLH, POU2AF1, POU2F2, PPM1M, PPP1R16B, PPP1R18, PPP1R3E, PPP1R9B, PRDM1, PREX1, PRF1, PRKCD, PRKD2, PRKX, PRMT2IP, PRORP, PRR7, PSD4, PSMB10, PSMB8, PSMB9, PTAFR, PTBP3, PTK2B, PTPN1, PTPN22, PTPN6, PTPRCAP, PVRIG, PYCARD, RAB26, RAB37, RAB43, RAB8A, RAC2, RAP1A, RAP2C, RAPGEF1, RASGRP2, RASGRP3, RASSF5, RBM4, RBP1, RCBTB2, RCE1, RCSD1, REC8, REG1B, RELB, RELT, REM2, RFX5, RGS1, RGS16, RGS19, RHBDF2, RHEX, RHOF, RHOG, RHOH, RILPL2, RIN3, RINL, RNASE6, RNASEK, RNASET2, RNF10, RNF166, RPL41, RPS6KA1, RTP4, RUBCNL, RUNX3, SACK1E, SAMD10, SAMSN1, SAP30, SASH3, SCIMP, SEMA4A, SEMA7A, SERPINB9, SETMAR, SFI1, SFMBT2, SGSM3, SH3BP1, SH3BP2, SH3TC1, SHF, SHFL, SHKBP1, SIDT1, SIGLEC10, SIRAL2, SIT1, SKAP2, SLAMF1, SLAMF6, SLAMF7, SLC15A3, SLC15A4, SLC16A11, SLC17A9, SLC1A4, SLC25A19, SLC25A45, SLC2A6, SLFN13, SMAP2, SNAI3, SNX11, SNX20, SNX25, SNX29, SOWAHD, SPI1, SPIB, SPN, SRC, SRGN, SSBP4, ST3GAL2, ST6GAL1, STAP1, STAT1, STAT2, STAT5A, STAT6, STK10, STK11IP, SWSAP1, SYK, SYNGR2, TAF1C, TANK, TAP1, TAP2, TAPBP, TAPBPL, TASL, TBC1D10C, TBC1D22A, TCIRG1, TEC, TEP1, TFEB, TGFB1, TGIF2, THEMIS2, TIFA, TIGD7, TIPE2, TMC6, TMC8, TMEM102, TMEM243, TMEM255A, TMEM268, TMEM273, TMEM51, TMEM53, TMSB4X, TNF, TNFAIP3, TNFAIP8, TNFRSF13B, TNFRSF13C, TNFRSF14, TNFRSF1B, TNFSF4, TNFSF9, TNIP1, TOR3A, TOX, TRAF1, TRAF3, TRAF4, TRAFD1, TRERF1, TRIM14, TRIM21, TRIM22, TRIM25, TRIM26, TRIM69, TRPV2, TSPAN33, TTC32, TXNDC11, TYK2, TYMP, TYW5, U2AF1L4, UBE2J1, UBE2L6, UNC119, UNC13D, UQCC6, USP4, UVRAG, VAMP1, VASP, VAV2, VOPP1, VWA5A, WARS1, WAS, WDFY4, WDR59, WDR91, WFIKKN1, WIPF1, ZACN, ZBTB48, ZC3H12D, ZCCHC2, ZCCHC3, ZMAT1, ZMIZ2, ZNF274, ZNF318, ZNF425, ZNF446, ZNF544, ZNF550, ZNF552, ZNF580, ZNF671, ZNF7, ZNF710, ZNF749, ZNF764, ZNF785, ZNF789
Column: mmc4.xlsx-Colon_DOWN-Gene_Symbol

Genes (472): ABCA10, ABCA5, ABCA6, ABCB9, ABCC10, ABHD16A, ACAD10, ACAP3, ACBD6, ACCS, ACER3, ACKR4, ACOT11, ACP6, ACTR5, ADAMTS10, ADAMTS19, ADAMTSL2, ADCK1, AHRR, AIFM3, AMDHD2, ANKAR, ANKDD1A, ANKLE2, ANKS3, ANO8, APBB2, APBB3, ARFRP1, ARHGAP21, ARHGAP39, ASIC1, ASIC3, ASPSCR1, ATAD3C, B4GALNT4, BCAS1, BCL2L2-PABPN1, BRF1, C10orf143, C19orf18, C1QTNF6, C1QTNF7, C1QTNF9, C1orf54, C21orf58, C6, C6orf141, CACNA1C, CACNB3, CALB2, CAPN10, CARNS1, CASKIN2, CATSPER2, CBLN3, CBX4, CCDC142, CCDC154, CCDC74A, CCDC78, CD209, CDH19, CDK10, CDK20, CDK3, CENATAC, CEP128, CEP131, CEP89, CEP95, CERS5, CFAP119, CFAP410, CHD1L, CIDEC, CLASRP, CLBA1, CLCN2, CLDN11, CLK2, CLN8, CMA1, CNGA1, CNTF, COX14, COX19, CROCC, CRTC3, CSAD, CTNNA3, CWC15, CYP4B1, DAGLB, DDX11, DDX55, DECR2, DFFB, DGKG, DGKH, DMAP1, DNASE1, DOCK6, DPH7, DRC12, DRC4, DRG2, DST, E4F1, EBLN2, EDIL3, EFHC1, EGFL8, EIF5A2, EME1, ENDOV, ESPN, EXD3, EZH2, F2RL3, FA2H, FAM156B, FAM193B, FAM221A, FAM47E, FANCA, FANCI, FBXL8, FBXW9, FCN3, FCSK, FGD5, FGF1, FHIP2B, FLT4, GALNS, GARNL3, GDPD5, GIPC3, GJC2, GLDN, GNRH1, GPD1, GPHRA, GPR17, GPR75, GRB10, GRB14, GREB1, GRIP2, GTF2H4, GTPBP3, HAPLN2, HAS1, HAUS5, HCN3, HDAC10, HDX, HEATR6, HERC2, HERC4, HEXD, HHIPL1, HID1, HIP1R, HMCN1, HOGA1, HOOK2, HOXA3, HOXB6, HOXC6, HOXD3, HOXD9, HSD17B3, HSF4, HTR2B, IFITM10, IFT140, IFT27, IFT80, IGHMBP2, ING5, INPP4B, IQCN, IQGAP3, IRX5, ITIH5, JAKMIP3, KATNIP, KCNJ3, KCNMB3, KCTD7, KHDC4, KIAA0408, KIAA1755, KIF19, KIFC2, KIRREL3, KRT79, KYAT1, L3MBTL1, LCN10, LCN6, LDLRAD4, LHB, LHCGR, LHX4, LIN37, LIPT2, LRMDA, LRP2BP, LRRC10B, LRRC45, LRRC56, LTO1, LUC7L, LVRN, MAN2C1, MAP1LC3C, MAP3K12, MAP3K21, MAPK11, MCF2L, ME3, MERTK, METAP1D, MIGA1, MINDY4, MKS1, MLH3, MLPH, MMP19, MORN1, MOV10, MPP3, MPV17L, MRFAP1L2, MRNIP, MSH5, MTA1, MTCP1, MTERF2, MTURN, MUC20, NAA60, NBPF3, NELFCD, NEURL4, NGB, NINL, NKX3-2, NOXA1, NPHP3, NPIPA1, NPM3, NPY1R, NT5DC3, NUDT13, NUDT17, NUDT6, NUP85, OGFOD2, OVGP1, P2RY1, P4HTM, PABPC1L, PARD6B, PCBD2, PCDHGA10, PCDHGA6, PCDHGB3, PCGF3, PDE1B, PDE1C, PGBD2, PHLDB3, PHYKPL, PIERCE2, PIGG, PIGL, PILRB, PKD1L2, PKMYT1, PLA2G6, PLCL1, PLEKHB1, PLEKHH2, PLP1, PMM2, PNP, POLE, POLM, POMC, PPM1K, PRDM6, PREX2, PRPF40B, PRR22, PRR3, PRSS36, PRSS53, PTGER3, PTH1R, PUS1, PWP2, PYROXD2, QKI, QTGAL, QTRT1, RABL2B, RAD52, RAPGEF3, RASA4, RASGEF1C, RASSF4, RBM4, RCCD1, RCE1, RDH5, RECQL4, RELL2, REM1, RFWD3, RGS11, RHBDL1, RHBDL3, RHOXF1, RHPN1, RNF207, RNF215, RNF223, RPS6KB1, RPS6KL1, RSAD1, RTEL1, RUSC1, S1PR5, SAPCD1, SATB2, SCN4B, SEMA3B, SEPTIN4, SETD4, SETDB1, SFI1, SFXN5, SGSM2, SIM2, SLC16A8, SLC25A34, SLC25A35, SLC25A51, SLC26A11, SLC27A1, SLC29A4, SLC2A4RG, SLC44A5, SLC7A6, SNAPC4, SNCG, SNED1, SNX15, SPAAR, SPIN2B, SPOCK3, SPPL2B, SPSB3, SRGAP2B, SRRT, SRSF10, SS18L1, STON1-GTF2A1L, STRADA, SYTL2, SYTL5, TAMALIN, TARBP2, TCEA2, TCEANC2, TCFL5, TEDC1, TEDC2, TFAP2A, THAP10, THRSP, TIGD6, TMCO6, TMEM100, TMEM120B, TMEM132A, TMEM132C, TMEM144, TMEM177, TMEM234, TMEM255A, TMEM94, TMIE, TMTC4, TNPO2, TOP3B, TRA2B, TREM2, TRIM45, TRIM52, TRPV1, TSC2, TSSK3, TTLL3, TUBGCP6, TVP23C, TYW5, UAP1L1, UBAP1L, UBE2V1, UCN, UNK, UPK3BL1, USHBP1, USP35, UVSSA, VARS2, VEGFD, VIPR2, VIT, VMP1, VPS9D1, WDR55, WDR62, WDR73, WHRN, WNT11, WRAP53, WRAP73, XRCC3, YJEFN3, YJU2B, ZDHHC11, ZDHHC11B, ZFP37, ZFYVE26, ZFYVE27, ZFYVE28, ZGLP1, ZNF133, ZNF177, ZNF23, ZNF239, ZNF248, ZNF276, ZNF280D, ZNF287, ZNF311, ZNF337, ZNF366, ZNF442, ZNF517, ZNF552, ZNF572, ZNF619, ZNF653, ZNF691, ZNF7, ZNF75A, ZNF764, ZNF783, ZNF789, ZNF805, ZNF862, ZNG1E, ZSCAN22, ZSCAN25
Column: mmc4.xlsx-Esophagus_UP-Ensembl_Gene_ID

Genes (473): ABCA10, ABCA5, ABCA6, ABCB9, ABCC10, ABHD16A, ACAD10, ACAP3, ACCS, ACER3, ACKR4, ACOT11, ACP6, ACTR5, ADAMTS10, ADAMTS19, ADAMTSL2, ADCK1, AGAP4, AHRR, AIFM3, AMDHD2, ANKAR, ANKDD1A, ANKLE2, ANKS3, ANO8, APBB2, APBB3, ARFRP1, ARHGAP21, ARHGAP39, ASB3, ASIC1, ASIC3, ASPSCR1, ATAD3C, B4GALNT4, BCAS1, BCL2L2, BRF1, C19orf18, C1QTNF6, C1QTNF7, C1QTNF9, C1orf54, C21orf58, C6, C6orf141, CACNA1C, CACNB3, CALB2, CAPN10, CARNS1, CASKIN2, CASP12, CATSPER2, CBLN3, CBX4, CCDC142, CCDC154, CCDC74A, CCDC78, CD209, CDH19, CDK10, CDK20, CDK3, CENATAC, CEP128, CEP89, CEP95, CERS5, CFAP119, CFAP410, CHD1L, CIDEC, CLASRP, CLBA1, CLCN2, CLDN11, CLK2, CLN8, CMA1, CNGA1, CNTF, COX14, COX19, CROCC, CRTC3, CSAD, CTNNA3, CWC15, CYP4B1, DAGLB, DDX11, DDX55, DECR2, DFFB, DGKG, DGKH, DMAP1, DNASE1, DOCK6, DPH7, DRC12, DRC4, DRG2, DST, E4F1, EBLN2, EDIL3, EFHC1, EGFL8, EIF5A2, EME1, ENDOV, ESPN, EXD3, EZH2, F2RL3, FA2H, FAM156A, FAM193B, FAM221A, FAM47E, FANCA, FANCI, FBXL8, FBXW9, FCN3, FCSK, FGD5, FGF1, FHIP2B, FLT4, GALNS, GARNL3, GDPD5, GIPC3, GJC2, GLDN, GNRH1, GPD1, GPHRB, GPIHBP1, GPR17, GPR75, GRB10, GRB14, GREB1, GTF2A1L, GTF2H4, GTPBP3, HAPLN2, HAS1, HAUS5, HCN3, HDAC10, HDX, HEATR6, HERC2, HERC4, HEXD, HHIPL1, HID1, HIP1R, HMCN1, HOGA1, HOOK2, HOXA3, HOXB6, HOXC6, HOXD3, HOXD9, HSD17B3, HSF4, HTR2B, IFITM10, IFT140, IFT27, IFT80, IGHMBP2, ING5, INPP4B, IQCN, IQGAP3, IRX5, ITIH5, JAKMIP3, KATNIP, KCNJ3, KCNMB3, KHDC4, KIAA0408, KIAA1755, KIF19, KIFC2, KIRREL3, KRT79, KYAT1, L3MBTL1, LCN10, LCN6, LDLRAD4, LHB, LHCGR, LHX4, LIN37, LIPT2, LRMDA, LRP2BP, LRRC10B, LRRC45, LRRC56, LTO1, LUC7L, LVRN, MAN2C1, MAP1LC3C, MAP3K12, MAPK11, MCF2L, ME3, MERTK, METAP1D, MIGA1, MINDY4, MKS1, MLH3, MLPH, MMP19, MORN1, MOV10, MPP3, MPV17L, MRNIP, MSH5, MTA1, MTCP1, MTERF2, MTURN, MUC20, MYO18A, NAA60, NBPF14, NBPF3, NELFCD, NEURL4, NGB, NINL, NKX3-2, NOXA1, NPHP3, NPIPA1, NPM3, NPY1R, NT5DC3, NUDT13, NUDT17, NUDT6, NUP85, OGFOD2, OVGP1, P2RY1, P4HTM, PABPC1L, PARD6B, PCBD2, PCDHB16, PCDHGA10, PCDHGA6, PCDHGB3, PCGF3, PDE1B, PDE1C, PGBD2, PHLDB3, PHYKPL, PIERCE2, PIGG, PIGL, PILRB, PKD1L2, PKMYT1, PLA2G6, PLCL1, PLEKHB1, PLEKHH2, PLP1, PMM2, PNP, POLE, POLM, POLR2J3, POMC, PPM1K, PRDM6, PREX2, PRPF40B, PRR22, PRR3, PRSS36, PRSS53, PTGER3, PTH1R, PUS1, PWP2, PYROXD2, QKI, QTGAL, QTRT1, RABGEF1, RABL2B, RAD52, RAPGEF3, RASA4, RASGEF1C, RASSF4, RBM4, RCCD1, RCE1, RDH5, RECQL4, RELL2, REM1, RFWD3, RGS11, RHBDL1, RHBDL3, RHOXF1, RHPN1, RNF207, RNF215, RNF223, RPS6KB1, RPS6KL1, RSAD1, RTEL1, RUSC1, S1PR3, S1PR5, SAPCD1, SATB2, SCN4B, SEMA3B, SETD4, SETDB1, SFI1, SFXN5, SGSM2, SIM2, SLC16A8, SLC25A34, SLC25A35, SLC25A51, SLC26A11, SLC27A1, SLC29A4, SLC2A4RG, SLC35E2B, SLC44A5, SLC7A6, SNAPC4, SNCG, SNED1, SNX15, SPAAR, SPIN2A, SPOCK3, SPSB3, SRRT, SRSF10, SS18L1, STRADA, SYTL2, SYTL5, TAMALIN, TARBP2, TCEA2, TCEANC2, TCFL5, TEDC1, TEDC2, TFAP2A, THAP10, THRSP, TIGD6, TMCO6, TMEM100, TMEM120B, TMEM132A, TMEM132C, TMEM144, TMEM177, TMEM234, TMEM255A, TMEM94, TMIE, TMTC4, TNPO2, TOP3B, TRA2B, TREM2, TRIM45, TRIM52, TRPV1, TSC2, TSSK3, TTLL3, TUBGCP6, TVP23C, TYW5, UAP1L1, UBAP1L, UBE2V1, UCN, UNK, USHBP1, USP35, UVSSA, VARS2, VEGFD, VIPR2, VIT, VMP1, VPS9D1, WASHC1, WDR55, WDR62, WDR73, WHRN, WNT11, WRAP53, WRAP73, XRCC3, YJEFN3, YJU2B, ZDHHC11, ZDHHC11B, ZFP37, ZFYVE26, ZFYVE27, ZFYVE28, ZGLP1, ZNF133, ZNF177, ZNF23, ZNF239, ZNF248, ZNF276, ZNF280D, ZNF287, ZNF311, ZNF337, ZNF366, ZNF442, ZNF517, ZNF552, ZNF572, ZNF619, ZNF653, ZNF691, ZNF7, ZNF75A, ZNF764, ZNF783, ZNF789, ZNF805, ZNF862, ZNG1A, ZSCAN22, ZSCAN25
Column: mmc4.xlsx-Esophagus_UP-Gene_Symbol

Genes (662): AAR2, AARS2, ABCA12, ABCB6, ABCC3, ABCD1, ABCF2, ABL1, ABL2, ABT1, ACAP3, ACLY, ACTN4, ADAM9, ADM, AFG2B, AFG3L2, AGO2, AHCY, AHRR, ALDH3B1, ALG1, ALYREF, AMDHD2, AMIGO2, AMOTL2, ANAPC2, ANGPTL7, ANLN, ANTXR1, ANXA5, AP5Z1, APEX1, ARC, ARFGAP1, ARHGAP10, ARHGAP11A, ARHGAP12, ARL4A, ARL4D, ARPIN, ARSI, ARSJ, ARSK, ASPRV1, ATF3, ATF4, ATG101, ATG5, ATIC, AVPI1, B4GALNT1, BACH2, BCAR1, BCAR3, BCAS3, BCL2L13, BCL2L2-PABPN1, BHLHE40, BMP1, BMP4, BMS1, BRIX1, BRMS1, BUD23, BUD31, BYSL, BZW1, BZW2, C1QBP, C8orf33, CAD, CALD1, CAMKMT, CAPN2, CAV1, CAVIN1, CBX2, CCDC186, CCDC51, CCDC86, CCN2, CCNF, CCT2, CCT3, CCT4, CCT5, CCT6A, CCT7, CD207, CD55, CDCA5, CDH23, CDK10, CDK4, CDKN1A, CDKN2A, CEBPB, CEP112, CGAS, CHPF2, CHST7, CIART, CKS2, CLCF1, CLK4, CLP1, CLPP, CLTC, CLUH, CNOT10, COL4A3, COL4A4, COL4A6, COL8A1, COL8A2, COPA, CORO1C, COX14, CPED1, CRIM1, CSNK1A1, CTNNBL1, CTPS1, CTSG, CTTN, CUEDC1, CYP11A1, CYTH3, DBR1, DCAF4, DDB1, DDIT3, DDX21, DDX31, DDX49, DHFR, DHX32, DHX37, DHX8, DHX9, DIAPH3, DLST, DNAAF5, DNAJA2, DNAJA3, DPH2, DPP3, DROSHA, DUSP12, DUSP5, DVL1, E2F7, EARS2, EBNA1BP2, ECEL1, EDA2R, EDC4, EDN2, EEF2KMT, EFTUD2, EGLN3, EGR2, EIF1, EIF3B, EIF3G, EIF4A1, EIF4A3, EIF4G1, EIF5, ELAC2, ELANE, EMC1, ENOPH1, ENTR1, EOLA2, EPHA2, EPRS1, ERBB2, ERH, ERMAP, ESPL1, ETF1, ETS2, EVA1C, EXOSC4, F3, FADS3, FAF2, FAM124B, FAM241B, FANCE, FBXL8, FBXO5, FERMT2, FGF10, FGF2, FHDC1, FKBP4, FKBP9, FKBPL, FLG, FOCAD, FOSL1, FOXM1, FOXS1, FRG1, FRMD8, FSCN1, FSTL3, FTSJ1, FTSJ3, FUBP3, GALNT1, GANAB, GAPVD1, GCN1, GEMIN4, GET4, GFM1, GIPC3, GLIS2, GLP2R, GNB1L, GNL2, GPC1, GREM1, GRPEL1, GRSF1, GRWD1, GSR, GTF2F1, GTF2F2, GTF2H1, GTF3C1, GTF3C5, GTPBP3, GTPBP4, H1-2, H2AC20, H2AC25, H2AC6, H2AZ1, H2BC11, H2BC12, H2BC4, H2BC5, H3C4, H4C16, H4C8, HAUS2, HBD, HBEGF, HCAR2, HCAR3, HCCS, HCFC1, HDGF, HDGFL2, HDHD5, HEATR1, HEATR6, HELLS, HEPHL1, HERPUD1, HEXIM2, HGS, HIF1A, HNRNPAB, HNRNPF, HNRNPM, HNRNPU, HPDL, HPS6, HRH1, HSF1, HSPA5, HSPA9, HSPD1, IARS2, IBA57, ID3, IER3, IER5L, IFRD1, IFRD2, IGF1R, IGFBP2, IGFBP7, IL1B, IL36RN, INCENP, INHA, INPPL1, INTS5, IPO5, IRAK2, IRS2, ISG15, ITGA10, ITGA11, ITGA3, ITGBL1, ITPRIP, JMJD6, JOSD1, KANSL1, KIF18A, KIF22, KIFC3, KLC3, KLF10, KLHL17, KLHL21, KLK5, KLRG2, KPNB1, KPRP, KRT16, KRT2, KRT6B, KRTDAP, KYAT1, LARS2, LBH, LCA5, LDLR, LIF, LMCD1, LONP1, LPCAT1, LPIN2, LRRC59, LTBR, LY6G6C, LYAR, LYPD3, MAB21L3, MAFK, MAP3K6, MARS2, MBD1, MCAM, MCAT, MCM2, MCM4, MCM5, MCM6, MCM9, MEAK7, MED24, METTL1, MFAP1, MGARP, MICA, MIGA2, MKX, MORC4, MPLKIP, MRNIP, MRPL16, MRPL4, MRPL43, MRPL49, MRPS23, MTHFD1L, MYBBP1A, MYBL2, MYC, MYO1E, MYOC, NAIF1, NAV2, NCAPD2, NECAB3, NELFB, NELFCD, NF2, NGF, NHP2, NIPAL4, NKAPL, NMD3, NME2, NOA1, NOC2L, NOL11, NOL6, NOM1, NOP16, NOP2, NR4A1, NRBF2, NRF1, NSDHL, NSUN2, NTN4, NUFIP1, NUP188, NUP210, NUP62, NUP85, NXF1, OSMR, OVOL2, OXCT1, OXSM, OXTR, P4HA2, PARP1, PCLAF, PCNX3, PDCD11, PDE4B, PDXK, PELO, PES1, PFAS, PFKP, PHB1, PHF19, PHF23, PHF5A, PIM3, PKMYT1, PLCD3, PLEKHG4, PLK1, PLK2, PLPP2, PLXNA3, PLXNB2, PMPCA, PNKP, PNP, PNPLA8, POLA1, POLA2, POLD2, POLDIP3, POLR1B, POLR1E, POLR2H, POLR3K, POP1, PPARGC1B, PPAT, PPIF, PPM1G, PPP1R14A, PPP1R15B, PPP1R16A, PPP5C, PREB, PRELID1, PRL, PRMT5, PRPF4, PRPF8, PRPSAP2, PSMC4, PSMD14, PSMD2, PSPC1, PTGDS, PUF60, PUM3, PWP2, QNG1, QPCTL, QTRT2, RAB40A, RABGGTB, RAD51, RAD54L, RAET1E, RAET1G, RASIP1, RBMX, RCC1, RFC2, RIN1, RNASE7, RNF121, RNF150, RNF207, RNF39, RNMT, RPAP1, RPL17, RPL21, RPP25, RPUSD2, RRP1, RRP12, RRP1B, RRP7A, RRP9, RRS1, RSPO3, RUVBL2, SACK1C, SAP18, SBNO2, SDHA, SDR9C7, SERPINB12, SERPINE1, SF3B2, SF3B3, SF3B4, SH2D1A, SH3BP4, SH3GLB2, SHC1, SHC4, SHQ1, SIAH2, SIK1, SLC16A3, SLC22A5, SLC25A25, SLC25A3, SLC30A1, SLC35B2, SLC39A1, SLC3A2, SLC4A11, SMAD6, SMPD4, SMS, SMURF1, SND1, SNRNP200, SNRNP25, SNRNP40, SNRPD3, SNU13, SOCS6, SPAG5, SPARC, SPATS2, SPG7, SPHK1, SPIDR, SPINK6, SPIRE1, SPRR2G, SPSB1, SQSTM1, SREBF1, SRGN, SRSF2, SRSF7, SRSF9, ST3GAL1, STC2, STIP1, STX18, SUN1, SUSD2, SYDE1, SYNC, TAF6, TAGLN, TANC1, TARS2, TBC1D2, TBL3, TES, TFAP2C, TFAP4, TFB2M, TGIF1, TGS1, THAP11, THEM5, THOC5, THOP1, TICAM1, TIMELESS, TM4SF1, TMCC2, TMEM107, TMEM201, TMEM45A, TMEM70, TMTC1, TNFRSF10B, TNFRSF10D, TNFRSF12A, TOE1, TOGARAM1, TOMM40, TP53INP2, TPSD1, TRAP1, TRAPPC3, TRAPPC4, TRIM28, TRPS1, TRUB2, TSFM, TSKU, TSLIG3B, TSR1, TTI1, TTI2, TUBA1B, TUBA4A, TUBB4B, TUBB6, TUBD1, TUFT1, UAP1L1, UBB, UBC, UBXN1, UCK2, UCKL1, ULK1, UQCC4, USP38, USP5, UTP23, UTP3, VAMP5, VANGL1, VARS1, VASN, VAV2, VCL, VCP, WDR3, WDR31, WDR4, WDR43, WDR45, WDR5, WDR77, WDR81, WFDC12, WFDC5, WNT5A, XPO5, XPO7, YPEL4, ZC3H12A, ZFP64, ZFY, ZFYVE1, ZGPAT, ZMAT2, ZMAT5, ZNF174, ZNF268, ZNF331, ZNF367, ZNF501, ZNF584, ZNF622, ZNF860
Column: mmc4.xlsx-Esophagus_DOWN-Ensembl_Gene_ID

Genes (667): AAR2, AARS2, ABCA12, ABCB6, ABCC3, ABCD1, ABCF2, ABL1, ABL2, ABT1, ACAP3, ACLY, ACTN4, ADAM9, ADM, AFG2B, AFG3L2, AGO2, AHCY, AHRR, ALDH3B1, ALG1, ALYREF, AMDHD2, AMIGO2, AMOTL2, ANAPC2, ANGPTL7, ANLN, ANTXR1, ANXA5, AP5Z1, APEX1, ARC, ARFGAP1, ARHGAP10, ARHGAP11A, ARHGAP12, ARHGAP23, ARL4A, ARL4D, ARSI, ARSJ, ARSK, ASPRV1, ATF3, ATF4, ATG101, ATG5, ATIC, AVPI1, B4GALNT1, BACH2, BCAR1, BCAR3, BCAS3, BCL2L13, BCL2L2, BHLHE40, BMP1, BMP4, BMS1, BOP1, BRIX1, BRMS1, BUD23, BUD31, BYSL, BZW1, BZW2, C1QBP, C2orf81, C8orf33, CAD, CALD1, CAMKMT, CAPN2, CAV1, CAVIN1, CBX2, CCDC186, CCDC51, CCDC86, CCN2, CCNF, CCT2, CCT3, CCT4, CCT5, CCT6A, CCT7, CD207, CD55, CDCA5, CDH23, CDK10, CDK4, CDKN1A, CDKN2A, CEBPB, CEP112, CGAS, CHPF2, CHST7, CIART, CKS2, CLCF1, CLK4, CLP1, CLPP, CLTC, CLUH, CNOT10, COL4A3, COL4A4, COL4A6, COL8A1, COL8A2, COPA, CORO1C, COX14, CPED1, CRIM1, CSNK1A1, CTNNBL1, CTPS1, CTSG, CTTN, CUEDC1, CYP11A1, CYTH3, DBR1, DCAF4, DDB1, DDIT3, DDX21, DDX31, DDX49, DHFR, DHX32, DHX37, DHX8, DHX9, DIAPH3, DLST, DNAAF5, DNAJA2, DNAJA3, DPH2, DPP3, DROSHA, DUSP12, DUSP5, DVL1, E2F7, EARS2, EBNA1BP2, ECEL1, EDA2R, EDC4, EDN2, EEF2KMT, EFTUD2, EGLN3, EGR2, EIF1, EIF3B, EIF3G, EIF4A1, EIF4A3, EIF4G1, EIF5, ELAC2, ELANE, EMC1, ENOPH1, ENTR1, EOLA2, EPHA2, EPRS1, ERBB2, ERH, ERMAP, ESPL1, ETF1, ETS2, EVA1C, EXOSC4, F3, FADS3, FAF2, FAM124B, FAM241B, FANCE, FBXL8, FBXO5, FERMT2, FGF10, FGF2, FHDC1, FKBP4, FKBP9, FKBPL, FLG, FOCAD, FOSL1, FOXM1, FOXS1, FRG1, FRMD8, FSCN1, FSTL3, FTSJ1, FTSJ3, FUBP3, GALNT1, GANAB, GAPVD1, GCN1, GEMIN4, GET4, GFM1, GIPC3, GLIS2, GLP2R, GNB1L, GNL2, GPC1, GREM1, GRPEL1, GRSF1, GRWD1, GSR, GTF2F1, GTF2F2, GTF2H1, GTF3C1, GTF3C5, GTPBP3, GTPBP4, H1-2, H2AC20, H2AC25, H2AC6, H2AC8, H2AZ1, H2BC11, H2BC12, H2BC5, H2BC9, H3C1, H4C9, HAUS2, HBD, HBEGF, HCAR2, HCAR3, HCCS, HCFC1, HDGF, HDGFL2, HDHD5, HEATR1, HEATR6, HELLS, HEPHL1, HERPUD1, HEXIM2, HGS, HIF1A, HNRNPAB, HNRNPF, HNRNPM, HNRNPU, HPDL, HPS6, HRH1, HSF1, HSPA5, HSPA9, HSPD1, IARS2, IBA57, ID3, IER3, IER5L, IFRD1, IFRD2, IGF1R, IGFBP2, IGFBP7, IL1B, IL36RN, INCENP, INHA, INPPL1, INTS5, IPO5, IRAK2, IRS2, ISG15, ITGA10, ITGA11, ITGA3, ITGBL1, ITPRIP, JMJD6, JOSD1, KANSL1, KIF18A, KIF22, KIFC3, KLC3, KLF10, KLHL17, KLHL21, KLK5, KLRG2, KPNB1, KPRP, KRT16, KRT2, KRT6B, KRTDAP, KYAT1, LARS2, LBH, LCA5, LDLR, LIF, LMCD1, LONP1, LPCAT1, LPIN2, LRRC59, LTBR, LY6G6C, LYAR, LYPD3, MAB21L3, MAFK, MAP3K6, MARS2, MBD1, MCAM, MCAT, MCM2, MCM4, MCM5, MCM6, MCM9, MEAK7, MED24, METTL1, MFAP1, MGARP, MICA, MIGA2, MKX, MORC4, MPLKIP, MRNIP, MRPL16, MRPL4, MRPL43, MRPL49, MRPS23, MTHFD1L, MYBBP1A, MYBL2, MYC, MYO1E, MYOC, NAIF1, NATD1, NAV2, NCAPD2, NECAB3, NELFB, NELFCD, NF2, NGF, NHP2, NIPAL4, NKAPL, NMD3, NME2, NOA1, NOC2L, NOL11, NOL6, NOM1, NOP16, NOP2, NR4A1, NRBF2, NRF1, NSDHL, NSUN2, NTN4, NUFIP1, NUP188, NUP210, NUP62, NUP85, NXF1, OSMR, OVOL2, OXCT1, OXSM, OXTR, P4HA2, PARP1, PCLAF, PCNX3, PDCD11, PDE4B, PDXK, PELO, PES1, PFAS, PFKP, PHB1, PHF19, PHF23, PHF5A, PIM3, PKMYT1, PLCD3, PLEKHG4, PLK1, PLK2, PLPP2, PLXNA3, PLXNB2, PMPCA, PMS2, PNKP, PNP, PNPLA8, POLA1, POLA2, POLD2, POLDIP3, POLR1B, POLR1E, POLR2H, POLR3K, POP1, PPARGC1B, PPAT, PPIF, PPM1G, PPP1R14A, PPP1R15B, PPP1R16A, PPP5C, PREB, PRELID1, PRL, PRMT5, PRPF4, PRPF8, PRPSAP2, PSMC4, PSMD14, PSMD2, PSPC1, PTGDS, PUF60, PUM3, PWP2, QNG1, QPCTL, QTRT2, RAB40A, RABGGTB, RAD51, RAD54L, RAET1E, RAET1G, RASIP1, RCC1, RCC1L, RFC2, RIN1, RNASE7, RNF121, RNF150, RNF207, RNF39, RNMT, RPAP1, RPL17, RPL21, RPP25, RPUSD2, RRP1, RRP12, RRP1B, RRP7A, RRP9, RRS1, RSPO3, RUVBL2, SACK1C, SAP18, SBNO2, SCHIP1, SDHA, SDR9C7, SERPINB12, SERPINE1, SF3B2, SF3B3, SF3B4, SH2D1A, SH3BP4, SH3GLB2, SHC1, SHC4, SHQ1, SIAH2, SIK1, SLC16A3, SLC22A5, SLC25A25, SLC25A3, SLC30A1, SLC35B2, SLC39A1, SLC3A2, SLC4A11, SMAD6, SMPD4, SMS, SMURF1, SND1, SNRNP200, SNRNP25, SNRNP40, SNRPD3, SNU13, SOCS6, SPAG5, SPARC, SPATS2, SPG7, SPHK1, SPIDR, SPINK6, SPIRE1, SPRR2G, SPSB1, SQSTM1, SREBF1, SRGN, SRSF2, SRSF7, SRSF9, ST3GAL1, STC2, STIP1, STX18, SUN1, SUSD2, SYDE1, SYNC, TAF6, TAGLN, TANC1, TARS2, TBC1D2, TBL3, TES, TFAP2C, TFAP4, TFB2M, TGIF1, TGS1, THAP11, THEM5, THOC5, THOP1, TICAM1, TIMELESS, TM4SF1, TMCC2, TMEM107, TMEM201, TMEM45A, TMEM70, TMTC1, TNFRSF10B, TNFRSF10D, TNFRSF12A, TOE1, TOGARAM1, TOMM40, TP53INP2, TPSD1, TRAP1, TRAPPC3, TRAPPC4, TRIM28, TRPS1, TRUB2, TSFM, TSKU, TSLIG3B, TSR1, TTI1, TTI2, TUBA1B, TUBA4A, TUBB4B, TUBB6, TUBD1, TUFT1, UAP1L1, UBB, UBC, UBXN1, UCK2, UCKL1, ULK1, UQCC4, USP38, USP5, UTP23, UTP3, VAMP5, VANGL1, VARS1, VASN, VAV2, VCL, VCP, WDR3, WDR31, WDR4, WDR43, WDR45, WDR5, WDR77, WDR81, WFDC12, WFDC5, WNT5A, XPO5, XPO7, YPEL4, ZC3H12A, ZFP64, ZFY, ZFYVE1, ZGPAT, ZMAT2, ZMAT5, ZNF174, ZNF268, ZNF331, ZNF367, ZNF501, ZNF584, ZNF622, ZNF860
Column: mmc4.xlsx-Esophagus_DOWN-Gene_Symbol

Paper: PMC6961210 (part 4 of 10)
